Paper: PMC10774264
Source: Rummagene, which extracts columns of genes from supplementary tables. Genes are given as human symbols even where the study used another organism, and not in the table's order.

Column: 41598_2023_Article_50307.nxml--Name
Caption: LRIG2MOV10RHOCPPM1JACTB
Genes (5): PPM1J, ACTB, MOV10, RHOC, LRIG2
